Gene lists read by software from the paper's tables and supplementary files (Rummagene). Names were converted to human gene symbols, whatever the organism studied; row order is not kept.

Genes (27): ADK ADM AGER AIF1 APOE BCL2 BOLA1 BRD2 BTN1A1 BTN3A1 CD244 CILP2 CLUL1 CNTN1 CXCL1 DEFB104A DEFB104B DKKL1 EPHB6 ERP29 F2 FABP4 FCRL1 HAPLN4 HLA-DQA2 HSPA1A HSPA1B
Column: jcav16p3917.nxml-Table_2-Protein

Genes (26): HYOU1 IFNGR2 IGFBP1 INSL4 ITGB7 KEL KLB LGALS7 LGALS7B LTBR MGP NFKB1 NOTCH3 PARP1 PPIE PSMB9 QPCT RPN1 RSPO3 SECTM1 SFTA2 SIGLEC12 ST3GAL1 TEX101 TNF TNFRSF14
Column: jcav16p3917.nxml-Table_2-Protein_1

Genes (1969): A1BG A2M A2ML1 A4GALT A4GNT AASDHPPT ABHD10 ABL2 ABLIM3 ABO ACAA1 ACADM ACADSB ACADVL ACAN ACAP2 ACAT1 ACAT2 ACBD6 ACBD7 ACE ACOT13 ACOT8 ACP1 ACP3 ACP5 ACP6 ACSF2 ACVRL1 ACY1 ACYP2 ADA2 ADAM15 ADAM22 ADAM23 ADAM9 ADAMTS13 ADAMTS15 ADAMTS4 ADAMTS5 ADAMTSL1 ADAMTSL2 ADGRE2 ADGRE5 ADGRF5 ADGRG1 ADGRG5 ADH1A ADH1C ADH4 ADH5 ADH6 ADH7 ADI1 ADIPOQ ADK ADM ADM2 ADPRS ADSL ADSS1 ADSS2 AFAP1L1 AFM AGER AGFG1 AGR3 AGRN AGRP AGT AHSA1 AHSG AIF1 AIF1L AK1 AKR1A1 AKR1B1 AKR1C3 AKR1C4 AKR1D1 AKR7A2 AKR7A3 ALAD ALB ALCAM ALDH1A1 ALDH2 ALDH3A1 ALDH3B1 ALDH6A1 ALDOB ALDOC ALKBH3 ALOX15B ALPG AMBP AMIGO2 AMPD2 AMY1A AMY2A AMY2B ANG ANGPT1 ANGPT2 ANGPTL1 ANGPTL3 ANGPTL4 ANKRD27 ANKRD54 ANTXR1 ANTXR2 ANXA1 ANXA11 ANXA2 ANXA4 ANXA5 ANXA7 AOC1 AOC2 AP1G2 AP2A2 AP4M1 APCDD1 APCS APEX1 APLP1 APLP2 APMAP APOA1 APOA4 APOA5 APOB APOBEC3G APOC1 APOC3 APOE APOF APOH APOL1 APOL3 APOM APP APRT ARB2A ARF4 ARFIP1 ARG1 ARHGAP25 ARHGAP45 ARHGEF10 ARHGEF25 ARL3 ARL4D ARPC1B ARRB1 ARSA ARSB ARSK ART3 ART4 AS3MT ASAH2 ASF1A ASGR1 ASIP ASL ASPH ASPN ASPRV1 ASRGL1 ATF6 ATF6B ATG7 ATOX1 ATP1B2 ATRN ATXN3 AZGP1 B3GALT6 B3GAT3 B3GLCT B3GNT2 B3GNT8 B4GALT1 B4GALT2 B4GALT6 B4GALT7 BCAM BCAN BCAT2 BCHE BCL10 BCL2L2 BDH2 BDNF BET1L BID BIN1 BLVRA BLVRB BMP1 BMP7 BMPER BOC BOLA1 BOLA3 BPGM BPHL BPI BPIFA2 BPIFB1 BPNT1 BPNT2 BRD2 BRSK2 BST1 BTC BTD BTN3A1 BTN3A3 BTNL8 BTNL9 C11orf68 C1QC C1QL1 C1QTNF3 C1QTNF5 C1QTNF9 C1R C1RL C1S C1orf198 C1orf56 C2 C3 C4BPA C5 C6 C7 C8G C9 CA1 CA10 CA11 CA12 CA13 CA3 CA6 CA8 CACNA2D3 CACYBP CADM1 CADM3 CALB2 CALCB CALCOCO2 CAMK2D CAMP CAPG CAPN2 CAPZA1 CARD9 CARHSP1 CARS1 CASP14 CASP3 CASS4 CAT CBL CBLIF CBLN1 CBLN4 CBR1 CBR3 CCDC126 CCDC134 CCDC50 CCDC80 CCK CCL11 CCL14 CCL15 CCL16 CCL17 CCL18 CCL19 CCL21 CCL22 CCL23 CCL25 CCL27 CCL28 CCL3 CCL5 CCL7 CCL8 CCM2 CCN3 CCN4 CCN5 CCNH CCS CCT5 CD109 CD14 CD160 CD163 CD177 CD200 CD200R1 CD209 CD244 CD248 CD274 CD300A CD300C CD33 CD36 CD4 CD46 CD48 CD55 CD58 CD59 CD5L CD68 CD7 CD72 CD86 CD8A CD93 CDCP1 CDH15 CDH17 CDH5 CDHR5 CDKN1A CDKN1B CDNF CDON CDSN CEACAM8 CEL CELA2A CEMIP2 CES1 CETN3 CFB CFD CFH CFHR1 CFHR2 CFHR3 CFHR4 CFHR5 CFI CFL2 CHAD CHCHD10 CHGA CHGB CHI3L1 CHI3L2 CHIT1 CHKB CHL1 CHMP2A CHMP2B CHMP3 CHRD CHRDL2 CHST11 CHST12 CHST15 CHST4 CHST9 CILP2 CINP CKMT1A CKMT2 CLEC11A CLEC12A CLEC1B CLEC3B CLEC4C CLEC4G CLIC4 CLIC5 CLINT1 CLMP CLN5 CLPS CLSTN1 CLSTN2 CLU CMBL CMPK1 CNDP1 CNN1 CNP CNPY3 CNRIP1 CNTFR CNTN1 CNTN2 CNTN4 CNTN5 CNTNAP2 COCH COL10A1 COL11A2 COL15A1 COL18A1 COL1A1 COL28A1 COL2A1 COL3A1 COL6A1 COL6A2 COL6A3 COL9A1 COLEC10 COLEC11 COLEC12 COLGALT1 COMP COMT CP CPA4 CPB1 CPB2 CPD CPLX1 CPLX2 CPM CPN2 CPNE1 CPOX CPQ CPXM1 CPZ CR1 CR2 CRABP2 CRADD CRAT CREB3L4 CREG1 CRELD1 CRH CRHBP CRIP2 CRIPTO CRISP2 CRISPLD2 CRK CRKL CRLF1 CRNN CROT CRP CRTAC1 CRTAM CRYBB1 CRYGD CRYZ CSF1R CSF2RB CSF3 CSGALNACT2 CSK CSNK2B CSRP1 CSRP3 CST1 CST2 CST3 CST4 CST5 CST6 CST7 CTRB1 CTRB2 CTSA CTSB CTSD CTSE CTSF CTSH CTSO CTSS CTSV CTSZ CX3CL1 CXCL1 CXCL10 CXCL11 CXCL12 CXCL13 CXCL16 CXCL5 CXCL6 CXCL8 CXCL9 CYB5A CYB5D2 CYB5R2 CYRIB CYTL1 DAPK2 DAPP1 DARS1 DARS2 DBI DBNL DCLK1 DCP1A DCTD DCTPP1 DCXR DDAH1 DDC DDOST DDR2 DDT DDX19A DDX19B DEAF1 DECR1 DECR2 DEF6 DEFA5 DEFB1 DEFB104A DEFB4A DENR DHX58 DKK1 DKK3 DKKL1 DLD DLK1 DLK2 DLL1 DLL4 DLX3 DMKN DNAJA4 DNAJB1 DNAJB11 DNAJB12 DNAJB14 DNAJB4 DNAJB6 DNAJB9 DNAJC10 DNAJC17 DNAJC27 DNAJC30 DNER DNPH1 DOC2B DOK2 DPEP1 DPEP2 DPP7 DPT DPY30 DPYSL5 DSC2 DSC3 DSCAM DSCAML1 DSG2 DTD1 DTD2 DTX3L DTYMK DUSP28 DUT DVL2 DYNLL2 EBI3 ECH1 ECHS1 ECI1 ECI2 ECM1 EDAR EDDM3B EDIL3 EFEMP1 EFNA3 EFNA5 EFNB2 EGF EGFLAM EGFR EGLN1 EHBP1 EIF1AD EIF2B1 EIF4E2 ELANE ELMO1 EMILIN3 ENDOU ENG ENGASE ENO2 ENO3 ENPEP ENPP2 ENPP5 ENPP6 ENPP7 ENSA ENTPD1 ENTPD5 ENTPD6 EPB41 EPHA1 EPHA10 EPHA2 EPHA4 EPHA5 EPHB1 EPHB2 EPHB4 EPHB6 EPO ERAP1 ERAP2 ERBB3 ERCC4 ERLEC1 ERO1B ESAM ESD ESM1 ESS2 ETFA EVA1C EVL F10 F11 F13B F2 F5 F7 FABP1 FABP2 FABP4 FAH FAHD1 FAIM FAM151A FAM171A1 FAM171B FAM177A1 FAM20A FAM20B FAM234B FAM3B FAM3D FAP FAS FASN FBLN1 FBLN5 FBP1 FBP2 FCER2 FCGR1A FCGR2A FCGR2B FCGR3A FCGR3B FCMR FCN1 FCN2 FCN3 FCRL1 FCRL3 FCRL4 FCRL6 FCRLB FDCSP FER FETUB FGF2 FGF23 FGF9 FGFBP1 FGFBP3 FGFR1 FGFR3 FGFRL1 FGG FGL1 FGL2 FGR FH FHIT FIS1 FJX1 FKBP1B FKBP2 FKBP4 FKBP7 FLII FLRT2 FLRT3 FLT1 FLT4 FMOD FN1 FOLH1 FOLR2 FOLR3 FOXJ2 FOXO3 FRZB FSTL1 FSTL3 FSTL4 FTCD FTL FUT3 FUT5 FUT8 FYN G3BP1 GAA GABARAP GABARAPL2 GALNT13 GALNT16 GALP GAPDH GAS1 GAS6 GATM GBP1 GBP2 GC GCA GCKR GCLM GDF15 GDF7 GDI2 GFER GFRA1 GFRA2 GFRAL GFUS GGH GGPS1 GHR GIP GKN2 GLB1 GLCE GLIPR1 GLIPR2 GLO1 GLRX GLRX2 GLRX3 GLTPD2 GLUL GM2A GMDS GMEB2 GMFG GMPR GMPR2 GMPS GNGT2 GNLY GNMT GNPDA1 GNPNAT1 GNPTG GNRH2 GNS GOLM1 GOLM2 GP1BA GP5 GP6 GPC1 GPC5 GPC6 GPCPD1 GPD1 GPN1 GPNMB GPT GPX1 GPX7 GRAMD1C GRAP GRAP2 GRB10 GREM1 GREM2 GRHPR GRN GRPEL1 GSN GSR GSS GSTA1 GSTM1 GSTM3 GSTM4 GSTO1 GSTP1 GSTT2B GSTZ1 GUCA2B GUK1 GUSB GXYLT1 GZMA GZMB GZMK GZMM H1-10 H1-2 H6PD HABP4 HADH HAGH HAPLN1 HAPLN4 HAVCR1 HAVCR2 HBEGF HBQ1 HBZ HDAC2 HDGF HDGFL3 HDHD2 HDHD3 HEBP1 HEXB HEXIM1 HEXIM2 HGD HGF HGFAC HGS HHIP HIBCH HIF1A HINT1 HK2 HLA-DQA2 HLA-G HMBS HMGCS2 HMOX1 HNRNPA1 HNRNPAB HNRNPR HOMER2 HP HPCAL1 HPGDS HPSE HRG HS3ST3B1 HS6ST1 HS6ST3 HSD17B14 HSD17B8 HSF1 HSP90B1 HSPA13 HSPA1A HSPA1B HSPA1L HSPA5 HSPB1 HSPG2 HSPH1 HTATIP2 HTN3 HTRA1 HYAL1 IBSP ICAM1 ICAM4 ICAM5 ICOSLG IDH1 IDI1 IDI2 IDO1 IDUA IER3 IFI16 IFIT3 IFNA2 IFNAR1 IFNGR1 IFNGR2 IFNL3 IFNLR1 IGDCC4 IGF1R IGF2R IGFALS IGFBP1 IGFBP2 IGFBP3 IGFBP4 IGFBP5 IGFBP6 IGFBP7 IGFLR1 IGLL1 IGLON5 IGSF3 IGSF8 IHH IL10RB IL11RA IL12B IL12RB1 IL12RB2 IL15RA IL16 IL17B IL17RA IL17RD IL18BP IL18R1 IL18RAP IL1R1 IL1R2 IL1RAP IL1RN IL20RA IL22 IL22RA2 IL25 IL27RA IL2RA IL2RB IL31 IL33R IL36R IL5RA IL6R IL6ST IL7R IL9 IMPA1 INHBA INHBB INHBC INPP5B INSL5 INSR IRAG1 IRAK4 IRF2 IRF3 ISG15 ISLR2 ISOC1 ITGA2 ITIH1 ITIH2 ITIH3 ITIH4 ITIH5 ITLN1 ITM2C ITPA ITPKA IVD JAG1 JAG2 JMJD6 JUND KCNAB2 KDR KIAA1549L KIAA2013 KIF1C KIFBP KIR2DL3 KIR2DL4 KIR3DL2 KIRREL2 KIT KL KLB KLC1 KLK10 KLK11 KLK12 KLK13 KLK14 KLK15 KLK3 KLK7 KLK8 KLKB1 KLRB1 KNG1 KPNA2 KPNA6 KREMEN1 KRT1 KRT20 KRT5 KYAT3 KYNU LACRT LAG3 LAIR2 LAMC2 LANCL1 LANCL2 LAP3 LARGE1 LAYN LBP LCN1 LCN2 LCP1 LCT LDHA LDHB LDHC LDLRAP1 LEAP2 LECT2 LEFTY2 LEP LEPR LGALS2 LGALS3 LGALS3BP LGALS4 LGALS8 LGALS9 LGALSL LGMN LGR4 LGR5 LHB LIFR LILRA2 LILRA4 LILRA5 LILRA6 LILRB1 LILRB2 LILRB3 LILRB5 LIMA1 LINGO1 LIPN LMAN2 LMAN2L LOXL3 LPO LRIG1 LRIG3 LRP1 LRP10 LRP11 LRP12 LRP4 LRP8 LRPAP1 LRRC15 LRRC32 LRRC4B LRRC4C LRRTM2 LRRTM4 LSAMP LTA LTA4H LTBP4 LTF LUM LY6G6D LY75 LY9 LYN LYPD3 LYPLAL1 LYVE1 LYZ LZIC MAGI2 MAGOHB MAN1A2 MAN1C1 MAN2B2 MANBA MANEA MANF MANSC1 MANSC4 MAP1LC3A MAP2K1 MAP2K3 MAP2K6 MAP3K3 MAPK10 MAPK12 MAPK13 MAPK3 MAPK8 MAPK9 MAPKAPK2 MAPRE1 MAPRE2 MARK3 MASP1 MATN2 MATN3 MATN4 MAX MBL2 MCCD1 MCEE MCEMP1 MCF2L MCL1 MDGA1 MDGA2 MDH1 MDH2 MDK MESD MET METAP1 METTL24 MFAP2 MFAP4 MFGE8 MFNG MGAT1 MGAT2 MGAT4B MGAT4C MGP MIA MICA MICB MIF MINPP1 MLN MLYCD MMAB MMP1 MMP10 MMP12 MMP13 MMP16 MMP19 MMP2 MMP7 MMP8 MMP9 MPDZ MPG MPL MPO MPPED2 MPST MPZ MRC1 MRC2 MRE11 MSMB MSMP MSR1 MST1 MTHFD1 MTHFD2 MTHFS MTHFSD MTPAP MTRF1L MUC16 MUSK MVD MX1 MXRA7 MXRA8 MYBPC1 MYDGF MYO6 MYOC MYOM2 MYORG MYZAP MZB1 NAAA NADK NAGK NAGLU NAGPA NANS NAP1L4 NAPG NAT1 NAXE NBL1 NBR1 NCAM1 NCAM2 NCAN NCF1 NCR1 NCR3 NDE1 NDRG3 NDST1 NECTIN2 NECTIN4 NEGR1 NEK7 NELL1 NEO1 NETO1 NEU1 NFASC NFKB1 NFU1 NHEJ1 NID1 NID2 NISCH NIT2 NLGN1 NLGN2 NLRP4 NMB NME2 NME4 NMRAL1 NMRK1 NMT1 NMT2 NNMT NOG NOTCH1 NOTCH3 NOTUM NPDC1 NPL NPNT NPPA NPPB NPTX1 NPTX2 NPTXR NPW NQO1 NQO2 NRBP1 NRCAM NRG4 NRP1 NRP2 NRXN3 NSF NSFL1C NT5C NT5C2 NT5C3A NT5C3B NT5DC3 NT5E NT5M NTF3 NTM NTN1 NTN4 NTNG1 NTRK2 NTRK3 NUCB1 NUDCD3 NUDT1 NUDT12 NUDT2 NUDT3 NUDT5 NUDT9 NUTF2 OAF OAS1 OBP2B OGN OLA1 OLFM1 OLFM2 OLFM3 OLFML3 OLR1 OMD OMG OPCML OSCAR OSMR OSTF1 OVCA2 OXT P4HB PAFAH2 PAICS PAK4 PAK5 PAM PAPSS1 PARK7 PARP1 PARP16 PARVA PATE4 PAWR PCBD1 PCBD2 PCDH10 PCDH9 PCDHGA2 PCK1 PCNA PCNP PCOLCE PCOLCE2 PCSK1 PCSK2 PCSK7 PCSK9 PCYOX1 PDCD1LG2 PDCD5 PDCD6 PDCD6IP PDE4A PDE5A PDGFA PDGFD PDGFRA PDGFRB PDGFRL PDHX PDIA5 PDK1 PDLIM1 PDLIM4 PDXK PEAR1 PEBP1 PECR PELO PENK PEX14 PF4 PF4V1 PFKFB3 PFKM PGD PGF PGLS PGLYRP1 PGLYRP2 PGLYRP3 PGM1 PGM2 PGP PHPT1 PI3 PIANP PIAS4 PIGR PIK3CG PIK3R1 PILRA PIP PIP4K2A PKDCC PKLR PKM PKP2 PLA2G12B PLA2G1B PLA2G2A PLA2G7 PLA2R1 PLAAT2 PLAT PLAU PLAUR PLCG1 PLCG2 PLD3 PLEK PLEKHA1 PLEKHA7 PLG PLOD2 PLOD3 PLTP PLXNA1 PLXNA4 PLXNB2 PLXNC1 PLXND1 PMEL PMM1 PMM2 PMVK PNKP PNLIP PNLIPRP1 PNLIPRP2 PNP POFUT1 POFUT3 POGLUT1 POGLUT3 POLE2 POLI POLM POMC POMGNT2 POR POSTN PPA1 PPA2 PPCS PPFIA1 PPIA PPIC PPID PPIE PPIF PPIH PPIL1 PPP1R14A PPP1R1A PPP2R5A PPT1 PRCP PRDX1 PRDX3 PRDX6 PREP PRG3 PRKCA PRKCB PRKCSH PRKN PRMT3 PRND PROC PROK2 PROS1 PRPSAP1 PRPSAP2 PRSS1 PRSS2 PRSS22 PRSS27 PRSS3 PRSS57 PRSS8 PRTN3 PRXL2A PSAP PSAPL1 PSAT1 PSG1 PSG3 PSG4 PSG5 PSG7 PSG9 PSMA7 PSMB1 PSMB4 PSMB5 PSMB9 PSMD9 PSME1 PSME2 PTEN PTGDS PTGES2 PTGFRN PTGR1 PTGR3 PTHLH PTK2B PTK7 PTN PTPN7 PTPN9 PTPRJ PTPRS PTPRU PUS1 PXDN PYGL PYY PZP QDPR QPCT QPCTL QSOX2 RAB1A RAB21 RAB22A RAB31 RAB3D RAB5A RAB6B RAD23B RAD51D RALB RANBP1 RAP1GDS1 RARRES1 RARRES2 RBKS RBM17 RBP1 RBP4 RBP5 RBP7 RCAN1 RCN1 RECQL REG1A REG1B REG3A REG3G REG4 RELT REN RET RETN REXO2 RFESD RFK RGMA RGMB RGS18 RHOC RIDA RIGI RIPK2 RMDN1 RNASE1 RNASE2 RNASE3 RNASE4 RNASE6 RNASET2 RNPEP ROBO1 ROBO2 ROCK2 ROR1 ROR2 RPE RPIA RPL12 RPN1 RPS5 RPS6KA1 RRAS2 RRM1 RRM2B RSPO1 RSPO2 RSPO3 RSPO4 RTN4IP1 RTN4R RTP4 S100A12 S100A14 S100A16 S100A2 S100A3 S100A4 S100A6 S100A7 S100A9 SAA1 SAA2 SAA4 SAR1A SARS1 SARS2 SAT2 SAYSD1 SBDS SCARA5 SCARF1 SCARF2 SCG3 SCGB3A1 SCGN SCIN SCO2 SCUBE1 SCUBE3 SDCBP2 SDF2 SDF2L1 SDSL SEC22A SECTM1 SELE SELENOW SELL SELP SELPLG SEMA3C SEMA3E SEMA3G SEMA4A SEMA4C SEMA4D SEMA5A SEMA6A SEMA6B SEMA7A SEPSECS SEPTIN11 SERPINA1 SERPINA10 SERPINA11 SERPINA12 SERPINA3 SERPINA4 SERPINA5 SERPINA9 SERPINB1 SERPINB13 SERPINB4 SERPINB5 SERPINB8 SERPINC1 SERPIND1 SERPINE1 SERPINE2 SERPINF1 SERPINF2 SERPING1 SERPINH1 SEZ6L SF3B4 SFRP1 SFRP4 SFTA2 SFTPB SFTPD SGK3 SGTA SH3BGRL2 SH3BGRL3 SH3BP2 SH3GLB1 SH3GLB2 SHANK3 SHBG SHH SHISAL1 SHMT1 SHMT2 SIAE SIGLEC1 SIGLEC12 SIGLEC14 SIGLEC5 SIGLEC6 SIGLEC7 SIGLEC9 SIRPA SIRPB1 SIRPG SLAMF6 SLAMF7 SLC30A3 SLIT2 SLITRK1 SLITRK3 SLITRK5 SLITRK6 SLMAP SLPI SMAD1 SMAD2 SMAP1 SMOC1 SMOC2 SMPD1 SMPDL3A SMTN SNAP29 SNCA SNPH SNRPA SNRPD2 SNUPN SNX1 SNX17 SNX8 SOD3 SORBS3 SORCS1 SORD SOSTDC1 SPARC SPARCL1 SPART SPATA20 SPHK1 SPHK2 SPINK1 SPINK2 SPINK4 SPINK5 SPINK6 SPINK7 SPINK9 SPINT1 SPINT2 SPINT3 SPOCK2 SPOCK3 SPON1 SPON2 SPP1 SRA1 SRGN SRI SRL SST ST13 ST3GAL1 ST3GAL6 ST6GALNAC6 ST8SIA6 STAMBP STAMBPL1 STARD5 STAT1 STAT3 STAT6 STAU1 STC1 STIM1 STX12 STX6 STX7 STX8 SUB1 SULT1A3 SULT1C2 SULT2A1 SUMO2 SUMO3 SV2A SVEP1 SWAP70 SYK SYT11 SYT5 SYTL4 TAC1 TAFA5 TAGLN TAGLN2 TALDO1 TAPBP TAPBPL TAX1BP3 TBCB TBCE TCEA1 TCEA2 TCL1A TCN1 TCN2 TEAD4 TEC TEK TES TESC TF TFF1 TFF2 TFF3 TFPI TFPI2 TFRC TG TGFB3 TGFBI TGFBR3 TGM2 TGM3 TGM4 THBS1 THBS2 THBS3 THBS4 THG1L THPO THSD1 THYN1 TIE1 TIGIT TIMD4 TIMP2 TIMP3 TIMP4 TINAGL1 TINF2 TIRAP TJP1 TLE5 TLL1 TLR1 TLR2 TLR3 TMEFF1 TMEM106A TMEM106B TMEM132A TMEM132B TMEM132C TMEM132D TMEM190 TMEM9 TNC TNF TNFAIP3 TNFAIP6 TNFAIP8 TNFRSF11B TNFRSF17 TNFRSF19 TNFRSF1A TNFRSF1B TNFRSF21 TNFRSF6B TNFRSF9 TNFSF12 TNFSF13B TNFSF14 TNFSF15 TNFSF8 TNR TNXB TOR4A TP53I3 TPI1 TPM4 TPP1 TPSAB1 TPSB2 TPST1 TPST2 TRAPPC5 TRDMT1 TREM1 TREM2 TREML1 TREML2 TRIL TRIM3 TRIO TSG101 TSSC4 TSTD1 TTL TWF1 TWSG1 TXNDC12 TXNDC15 TXNDC5 TXNL4B TYMP TYRO3 UAP1 UBASH3B UBE2C UBE2F UBE2N UBLCP1 UBXN2B UCMA UGDH UGT1A1 UGT1A6 ULK3 UNC5B UNC5C UNC5D UPP1 UROD UROS USP15 USP8 UST UXS1 VARS1 VASN VAT1 VAV1 VCAN VEGFA VEGFC VIM VIT VNN2 VOPP1 VPS26A VPS4B VSIR VTA1 VTI1B VTN VWA1 VWA2 VWC2 VWF WARS1 WBP2 WFDC1 WFDC2 WFDC5 WFIKKN1 WFIKKN2 WIF1 WWOX XCL2 XPNPEP1 XRCC4 XXYLT1 YEATS4 YWHAB YWHAE ZFAND1 ZG16B ZNRF3 ZYX
Column: jcav16p3917s1.xlsx-Table_S1-Unnamed_11; jcav16p3917s1.xlsx-Table_S1-Unnamed_12

Genes (2109): A1BG AAMDC AARSD1 ABHD14B ABL1 ABO ACAA1 ACADM ACADSB ACAN ACE ACHE ACOT13 ACOX1 ACP1 ACP5 ACP6 ACRBP ACRV1 ACTA2 ACVRL1 ACY1 ACY3 ACYP1 ADA ADA2 ADAM12 ADAM15 ADAM22 ADAM23 ADAM8 ADAM9 ADAMTS1 ADAMTS13 ADAMTS15 ADAMTS16 ADAMTS4 ADAMTS8 ADAMTSL2 ADAMTSL4 ADAMTSL5 ADD1 ADGRB3 ADGRD1 ADGRE1 ADGRE2 ADGRE5 ADGRG1 ADH1B ADH4 ADIPOQ ADM AFAP1 AFM AFP AGER AGR2 AGR3 AGRN AGRP AGT AGXT AHCY AHNAK AHNAK2 AHSG AHSP AIF1 AIF1L AK1 AK2 AKAP12 AKR1B1 AKR1C4 AKR7L AKT3 ALCAM ALDH1A1 ALDH2 ALDH3A1 ALDH5A1 ALPP AMBN AMBP AMFR AMIGO1 AMIGO2 AMN AMOTL2 AMPD3 AMY1A AMY1B AMY1C AMY2A AMY2B ANG ANGPT1 ANGPT2 ANGPTL1 ANGPTL2 ANGPTL3 ANGPTL4 ANGPTL7 ANKMY2 ANKRD54 ANPEP ANXA1 ANXA10 ANXA11 ANXA2 ANXA3 ANXA4 ANXA5 AOC1 AOC3 AP1G2 AP3B1 APBB1IP APCS APEX1 APOA1 APOA2 APOA4 APOBR APOC1 APOD APOE APOF APOH APOL1 APOM APP APPL2 APRT ARB2A AREG ARFIP1 ARG1 ARG2 ARHGAP25 ARHGAP45 ARHGEF10 ARHGEF5 ARL2BP ARSA ARSB ART3 ART5 ASAH1 ASAH2 ASGR1 ASGR2 ASPN ASPSCR1 ASRGL1 ASS1 ATG16L1 ATOX1 ATP1B1 ATP5IF1 ATP6V1G2 ATRAID ATRN ATXN10 ATXN2 ATXN2L ATXN3 AXIN1 AXL AZU1 B3GNT7 B4GALT1 B4GAT1 BACC1 BACH1 BAG3 BAG4 BAG6 BAIAP2 BAMBI BANK1 BAX BCAM BCAN BCAT1 BCHE BCL2 BCL2L1 BCL2L15 BCL7A BCR BDNF BGLAP BID BIN2 BIRC2 BLMH BLNK BLOC1S3 BLVRB BMP10 BMP4 BMP6 BMPER BNIP3L BOC BOLA1 BOLA2 BOLA2B BPIFA2 BPIFB1 BPIFB2 BRAP BRD2 BRSK2 BSG BST1 BST2 BTC BTD BTN1A1 BTN2A1 BTN3A2 C19orf12 C1QA C1QL2 C1QTNF1 C1QTNF5 C1QTNF6 C1QTNF9 C1R C1RL C1S C1orf116 C1orf56 C2 C2CD2L C2orf69 C3 C4BPB C5 C6orf58 C7 C8B C9 CA1 CA11 CA12 CA13 CA14 CA2 CA3 CA4 CA5A CA6 CA9 CACNB3 CACYBP CALB1 CALB2 CALCA CALCB CALCOCO1 CALCOCO2 CAMKK1 CANT1 CAPG CAPN3 CAPS CARHSP1 CASP1 CASP10 CASP3 CASP7 CASP8 CASP9 CAT CBLIF CBLN4 CBS CC2D1A CCDC134 CCDC50 CCDC80 CCL11 CCL13 CCL14 CCL15 CCL16 CCL17 CCL18 CCL19 CCL2 CCL20 CCL21 CCL22 CCL23 CCL24 CCL25 CCL26 CCL27 CCL28 CCL3 CCL4 CCL5 CCL7 CCL8 CCN1 CCN2 CCN3 CCN4 CCN5 CCND2 CCS CD101 CD109 CD14 CD160 CD164 CD164L2 CD177 CD1C CD2 CD200 CD200R1 CD207 CD209 CD22 CD226 CD244 CD248 CD27 CD274 CD276 CD28 CD2AP CD300A CD300C CD300E CD300LF CD300LG CD302 CD33 CD34 CD36 CD38 CD4 CD40 CD46 CD48 CD5 CD55 CD58 CD59 CD5L CD6 CD7 CD70 CD72 CD74 CD79B CD80 CD83 CD84 CD86 CD8A CD93 CDA CDC27 CDC37 CDCP1 CDH1 CDH15 CDH17 CDH2 CDH23 CDH3 CDH5 CDH6 CDHR1 CDHR2 CDHR5 CDK5RAP3 CDKN1A CDKN2D CDNF CDON CDSN CEACAM1 CEACAM16 CEACAM19 CEACAM20 CEACAM21 CEACAM5 CEACAM6 CEACAM8 CEBPB CELA2A CELA3A CELSR2 CEMIP2 CENPF CEP112 CEP152 CEP170 CEP20 CEP43 CEP85 CERT1 CES1 CES2 CES3 CETN3 CFB CFD CFH CFHR2 CFHR4 CFHR5 CFI CGA CGB3 CGB5 CGB8 CGREF1 CHAC2 CHAD CHCHD10 CHCHD6 CHGA CHGB CHI3L1 CHIT1 CHL1 CHLSN CHMP1A CHMP6 CHRDL2 CIAPIN1 CILP CIT CKAP4 CKMT1A CKMT1B CLEC10A CLEC11A CLEC12A CLEC14A CLEC1A CLEC1B CLEC2L CLEC3B CLEC4C CLEC4G CLEC4M CLEC5A CLEC7A CLGN CLIC5 CLIP2 CLMP CLPP CLPS CLSPN CLSTN1 CLSTN2 CLSTN3 CLTA CLU CLUL1 CMC1 CNDP1 CNP CNPY4 CNTN1 CNTN2 CNTN3 CNTN4 CNTN5 CNTNAP2 CNTNAP4 COCH COL15A1 COL18A1 COL1A1 COL24A1 COL28A1 COL2A1 COL3A1 COL4A1 COL5A1 COL6A3 COL9A1 COLEC12 COMMD1 COMP COMT COQ7 CPA1 CPA2 CPA4 CPB1 CPB2 CPE CPM CPOX CPPED1 CPQ CPTP CPVL CPXM1 CPXM2 CR1 CR2 CRACR2A CRADD CREG1 CRELD1 CRELD2 CRH CRHBP CRIM1 CRIP2 CRIPTO CRISP2 CRISP3 CRLF1 CRNN CRTAC1 CRTAM CRYBB1 CRYBB2 CRYGD CRYM CRYZL1 CSF1 CSF1R CSF2 CSF2RB CSF3 CSF3R CSPG4 CST1 CST3 CST5 CST6 CST7 CSTB CTBS CTF1 CTHRC1 CTRB1 CTRC CTRL CTSB CTSC CTSD CTSE CTSF CTSH CTSL CTSO CTSS CTSV CTSZ CWC15 CX3CL1 CXADR CXCL1 CXCL10 CXCL11 CXCL12 CXCL13 CXCL14 CXCL16 CXCL17 CXCL5 CXCL6 CXCL8 CXCL9 CYB5R2 CYTL1 DAB2 DAG1 DAPK2 DAPP1 DARS1 DBH DBI DBN1 DBNL DCBLD2 DCC DCN DCTD DCTPP1 DCXR DDAH1 DDC DDHD2 DDI2 DDR1 DDT DECR1 DEFA1 DEFA1B DEFB103A DEFB103B DEFB104A DEFB104B DEFB4A DEFB4B DFFA DGCR6 DHRS4L2 DKK1 DKK3 DKK4 DKKL1 DLG4 DLK1 DLL1 DMP1 DNAJA4 DNAJB1 DNAJB14 DNAJB6 DNAJC21 DNAJC6 DNAJC9 DNER DNM1 DNMBP DNPEP DNPH1 DOC2B DOK2 DPEP1 DPEP2 DPP10 DPP4 DPP6 DPP7 DPT DPY30 DRAXIN DRC8 DSC2 DSCAM DSG2 DSG3 DSG4 DTD1 DTNB DTX3 DTYMK DUSP29 DXO DYNLT1 EBAG9 EBI3 ECE1 ECHDC3 ECHS1 ECI2 ECM1 EDAR EDDM3B EDF1 EDIL3 EDN1 EFCAB14 EFEMP1 EFHD1 EFNA1 EFNA4 EFNB2 EGF EGFL7 EGFLAM EGFR EGLN1 EHBP1 EHD3 EIF2AK2 EIF2AK3 EIF4G3 EIF5 ELAC1 ELN ELOA ENAH ENDOU ENG ENO1 ENO2 ENO3 ENPEP ENPP2 ENPP5 ENPP6 ENPP7 ENSA ENTPD2 ENTPD5 ENTPD6 ENTR1 EPCAM EPGN EPHA1 EPHA2 EPHA4 EPHB4 EPHB6 EPHX2 EPO EPPK1 EPS8L2 ERBB2 ERBB3 ERBB4 ERC2 EREG ERI1 ERMAP ERN1 ERP29 ERP44 ESAM ESM1 ESYT2 EVI5 EXTL1 EZR F10 F11 F11R F12 F13B F2 F2R F3 F7 FABP1 FABP2 FABP3 FABP4 FABP5 FABP6 FABP9 FADD FAM13A FAM171B FAM20A FAM3B FAM3C FAM3D FAP FARSA FAS FASLG FBLN2 FBN2 FBP1 FCAMR FCAR FCER1A FCER2 FCGR2A FCGR2B FCGR3B FCN1 FCN2 FCRL1 FCRL2 FCRL3 FCRL5 FCRL6 FCRLB FDX1 FES FETUB FGA FGD3 FGF2 FGF21 FGF23 FGF5 FGFBP1 FGFBP2 FGFBP3 FGFR2 FGFR4 FGL1 FGR FHIT FIS1 FKBP1B FKBP4 FKBP5 FKBP7 FKBPL FLRT2 FLT1 FLT3 FLT3LG FLT4 FN1 FNDC1 FNTA FOLH1 FOLR1 FOLR2 FOLR3 FOXJ3 FOXO1 FRZB FSHB FST FSTL1 FSTL3 FTCD FUCA1 FUOM FURIN FUT3 FUT5 FUT8 FXN FXYD5 GAL GALNT10 GALNT2 GALNT3 GALNT5 GALNT7 GART GAS2 GAS6 GASK1A GATD3 GBP1 GBP2 GBP4 GC GCHFR GCLM GCNT1 GDF15 GDNF GFAP GFER GFRA1 GFRA2 GFRA3 GFRAL GGACT GGCT GGH GGT1 GGT5 GHR GHRL GIMAP7 GIMAP8 GIP GIPC2 GIPC3 GIT1 GKN1 GLB1 GLO1 GLRX GLRX5 GLT8D2 GLYR1 GM2A GMFG GMPR GMPR2 GNAS GNLY GNPDA1 GNPDA2 GOLGA3 GOLM2 GORASP2 GOT1 GP1BA GP1BB GP2 GP5 GP6 GPA33 GPC1 GPC5 GPD1 GPHA2 GPI GPIHBP1 GPNMB GPR158 GPR15LG GPR37 GPRC5C GRAP2 GRHPR GRIK2 GRK5 GRN GRP GRPEL1 GSN GSR GSTA1 GSTA3 GSTM4 GSTP1 GSTT2B GUCA2A GUSB GYS1 GZMA GZMB GZMH HADH HAGH HAVCR1 HAVCR2 HBEGF HBQ1 HBZ HCLS1 HDDC2 HDGF HDGFL2 HEBP1 HEG1 HEPACAM2 HEXIM1 HGF HGFAC HIP1 HIP1R HJV HLA-A HLA-DRA HLA-E HMBS HMCN2 HMOX1 HMOX2 HNMT HPCAL1 HPGDS HPSE HRC HRG HS1BP3 HS3ST3B1 HS6ST1 HSBP1 HSD11B1 HSD17B14 HSDL2 HSPA1A HSPA2 HSPB1 HSPB6 HSPG2 HYAL1 HYOU1 ICAM1 ICAM2 ICAM3 ICAM4 ICAM5 ICOSLG ID4 IDI2 IDO1 IDUA IFI30 IFIT3 IFNAR1 IFNG IFNGR1 IFNGR2 IFNL1 IFNLR1 IGDCC4 IGF1R IGF2R IGFBP1 IGFBP2 IGFBP3 IGFBP4 IGFBP6 IGFBP7 IGFBPL1 IGHMBP2 IGSF21 IGSF3 IGSF8 IGSF9 IL10 IL10RA IL10RB IL11 IL12B IL12RB1 IL15RA IL16 IL17C IL17D IL17F IL17RA IL17RB IL18 IL18BP IL18R1 IL19 IL1B IL1R1 IL1R2 IL1RAP IL1RN IL20 IL20RB IL22 IL22RA1 IL27 IL2RA IL31RA IL32 IL33 IL33R IL34 IL36A IL36G IL36R IL4R IL5RA IL6 IL6R IL6ST IL7 IL7R IMMT IMPA1 ING1 INHBB INHBC INPP1 INPP5D INSL3 INSL4 INSL5 INSR IPCEF1 IQGAP2 IRAK4 ISLR2 ISM1 IST1 ITGA11 ITGA2 ITGA5 ITGA6 ITGAL ITGAM ITGAV ITGB2 ITGB5 ITGB6 ITGB7 ITGBL1 ITIH1 ITIH3 ITIH4 ITIH5 ITPA ITPR1 JAM2 JAM3 JPT2 KAZALD1 KCTD5 KDR KEL KHK KIAA0319 KIF1C KIFBP KIR2DL2 KIR2DL3 KIR2DS4 KIR3DL1 KIR3DL2 KIRREL2 KIT KITLG KLB KLHL41 KLK1 KLK10 KLK11 KLK12 KLK13 KLK14 KLK15 KLK3 KLK4 KLK6 KLK7 KLK8 KLKB1 KLRB1 KLRD1 KLRF1 KLRK1 KRT18 KRT19 KRT5 KYAT1 KYNU LACRT LACTB2 LAG3 LAIR1 LAIR2 LAMA4 LAMB1 LAMP1 LAMP3 LAP3 LAT LAT2 LATS1 LAYN LBP LBR LCAT LCN15 LCN2 LCP1 LDLRAP1 LECT2 LEFTY2 LEP LEPR LGALS1 LGALS3 LGALS3BP LGALS4 LGALS7 LGALS7B LGALS8 LGALS9 LGMN LHB LHPP LIF LIFR LILRA2 LILRA3 LILRA5 LILRA6 LILRB1 LILRB2 LILRB4 LILRB5 LIPF LMNB1 LMNB2 LMOD1 LONP1 LPA LPCAT2 LPL LPO LRCH4 LRG1 LRIG1 LRIG3 LRP1 LRP11 LRPAP1 LRRC25 LRRC37A2 LRRC38 LRRFIP1 LRRN1 LRTM2 LSP1 LTA LTA4H LTB LTBP2 LTBP3 LTBR LUZP2 LXN LY6D LY75 LY9 LY96 LYAR LYPD3 LYPD8 LYSMD3 LYVE1 LYZL2 LZTFL1 M6PR MAD1L1 MAMDC2 MAMDC4 MAN1A2 MAN2B2 MANF MANSC1 MANSC4 MAP2 MAP2K1 MAP2K6 MAP4K5 MAPK13 MAPK9 MAPKAPK2 MAPT MARCO MASP1 MATN2 MATN3 MAVS MAX MB MBL2 MCAM MCEE MCEMP1 MCFD2 MDGA1 MDH1 MDK MECR MEGF10 MEGF11 MEGF9 MELTF MEP1A MEP1B MEPE MERTK MESD MET METAP1D METAP2 MFAP4 MFGE8 MGLL MGMT MIA MICA MICALL2 MICB MIF MILR1 MINDY1 MINK1 MITD1 MLN MME MMP1 MMP10 MMP12 MMP13 MMP3 MMP7 MMP8 MMP9 MMUT MNDA MOCS2 MOG MPHOSPH8 MPI MPO MRC1 MRI1 MRPL28 MSLN MSMB MSR1 MSRA MST1 MSTN MTHFD2 MTHFSD MTIF3 MTR MTSS1 MTSS2 MTUS1 MUC13 MUC16 MUC2 MVK MXRA8 MYBPC2 MYDGF MYO9B MYOC MYOM2 MYOM3 MZB1 NAA80 NAAA NADK NAGA NAGK NAGPA NAMPT NAP1L4 NAPRT NARS1 NBL1 NBN NCAM1 NCAM2 NCAN NCF2 NCR1 NCR3LG1 NCS1 NECAP2 NECTIN1 NECTIN2 NECTIN4 NEFL NELL1 NELL2 NEO1 NEXN NFASC NFATC1 NFE2 NFIC NFKB1 NFKBIE NFU1 NHERF1 NHERF2 NHLRC3 NID1 NID2 NINJ1 NIT1 NIT2 NME3 NMI NMNAT1 NOMO1 NOS1 NOS2 NOS3 NOTCH1 NOTCH2 NOTCH3 NPC2 NPDC1 NPHS1 NPL NPPB NPPC NPTX1 NPTX2 NPTXR NPY NRCAM NRP1 NRP2 NRTN NSFL1C NT5C NT5C3A NT5E NTF3 NTF4 NTRK2 NTRK3 NUB1 NUCB2 NUDT16 NUDT2 NUDT5 NUMB NXPE4 NXPH3 OBP2B OCLN ODAM OGA OGFR OGN OLFM4 OLR1 OMD OMG OMP OPLAH OPTC ORM1 OSCAR OSM OSMR OSTN OTOA OTUD6B OXCT1 OXT P4HB PACS2 PADI2 PADI4 PAEP PAFAH1B3 PAFAH2 PAG1 PAGR1 PALM PALM2AKAP2 PAM PAMR1 PAPPA PARD3 PARK7 PARP1 PAXX PBK PBLD PBXIP1 PCBD1 PCBP2 PCDH1 PCDH12 PCDH17 PCDH7 PCDH9 PCDHB15 PCOLCE PCSK7 PCSK9 PDCD1 PDCD1LG2 PDCD5 PDCD6 PDE5A PDGFA PDGFC PDGFRA PDGFRB PDIA3 PDIA4 PDIA5 PDLIM5 PDLIM7 PDZD2 PDZK1 PEAR1 PEBP1 PECAM1 PECR PENK PEPD PER3 PF4 PFKFB2 PGA4 PGD PGF PGLYRP1 PGLYRP2 PGLYRP4 PHACTR2 PHLDB1 PHYKPL PI16 PI3 PIBF1 PIGR PIK3AP1 PIK3IP1 PIKFYVE PILRA PILRB PINLYP PKD1 PKD2 PKLR PKN3 PLA2G10 PLA2G15 PLA2G1B PLA2G2A PLA2G4A PLA2G7 PLAT PLAU PLAUR PLB1 PLCB2 PLEKHO1 PLG PLIN3 PLPBP PLSCR3 PLTP PLXDC1 PLXDC2 PLXNA4 PLXNB2 PM20D1 PMM2 PMS1 PMVK PNLIPRP1 PNLIPRP2 PNMA1 PNMA2 PODXL PODXL2 POMC PON1 PON2 PON3 POSTN PPCDC PPIE PPIF PPL PPM1F PPME1 PPP1CC PPP1R12A PPP1R14A PPP1R14D PPP1R2 PPP1R9B PPP2R5A PRAP1 PRCP PRDX1 PRDX2 PRDX3 PRDX5 PRDX6 PRELP PRG2 PRG3 PRKAB1 PRKAR2A PRKD2 PRKG1 PRND PROC PROCR PROK1 PROS1 PRR4 PRRT3 PRSS2 PRSS22 PRSS27 PRSS53 PRSS8 PRTFDC1 PRTG PRTN3 PSAP PSAPL1 PSCA PSG1 PSMD5 PSMD9 PSME1 PSME2 PSMG4 PSRC1 PSTPIP2 PTGDS PTGES2 PTGR1 PTH1R PTK7 PTN PTPN6 PTPRB PTPRC PTPRF PTPRH PTPRK PTPRM PTPRN2 PTPRS PTPRZ1 PTS PTX3 PVALB PVR PXDNL PXN PYDC1 PYY PZP QDPR QPCT QSOX1 RAB11FIP3 RAB2B RAB44 RAB6A RABEP1 RABEPK RABGAP1L RAD23B RALB RALY RANBP1 RAPGEF2 RARRES1 RARRES2 RASSF2 RBKS RBM17 RBP1 RBP2 RBP5 RBP7 RBPMS2 RCOR1 RECK REEP4 REG1A REG1B REG3A REG3G REG4 RELT REN REPS1 RET RETN RGCC RGMA RGMB RHOC RIDA RIGI RILP RILPL2 RLN2 RNASE1 RNASE10 RNASE3 RNASE4 RNASE6 RNASEH2A RNASET2 RNF149 RNF43 RNF5 ROBO1 ROBO2 ROBO4 ROR1 RPA2 RPE RPL14 RRM2 RRM2B RSPO1 RSPO3 RTBDN RTN4IP1 RTN4R RWDD1 S100A11 S100A12 S100A13 S100A14 S100A16 S100A3 S100A4 S100P SAA4 SAMD9L SAP18 SAT2 SAXO6 SBSN SCAMP3 SCARA5 SCARB2 SCARF1 SCARF2 SCG2 SCG3 SCGB1A1 SCGB3A1 SCGB3A2 SCGN SCLY SCN4B SCP2 SCPEP1 SCRG1 SCRIB SCRN1 SCT SDC1 SDC4 SDCCAG8 SDHB SDK2 SEC31A SEL1L SELE SELENOP SELL SELP SELPLG SEMA3F SEMA4D SEMA6C SEMA7A SEPTIN3 SEPTIN8 SEPTIN9 SERPINA1 SERPINA11 SERPINA12 SERPINA3 SERPINA4 SERPINA5 SERPINA6 SERPINA9 SERPINB1 SERPINB5 SERPINB6 SERPINB8 SERPINB9 SERPINC1 SERPIND1 SERPINE1 SERPINE2 SERPINF1 SERPINF2 SERPING1 SERPINH1 SERPINI1 SERPINI2 SESTD1 SETMAR SEZ6 SEZ6L SEZ6L2 SF3B4 SFRP1 SFRP4 SFTPA1 SFTPA2 SFTPD SGSH SH2B3 SH3BP1 SH3GLB2 SHBG SHH SHISA5 SHMT1 SHPK SIAE SIGLEC1 SIGLEC10 SIGLEC15 SIGLEC5 SIGLEC6 SIGLEC7 SIGLEC8 SIGLEC9 SIL1 SIRPA SIRPB1 SIRT2 SIRT5 SKAP1 SLA2 SLAMF1 SLAMF6 SLAMF7 SLAMF8 SLC16A1 SLC1A4 SLC27A4 SLC39A14 SLC39A5 SLC4A1 SLIT2 SLITRK1 SLITRK6 SLMAP SLURP1 SMAD1 SMAD3 SMAD5 SMARCA2 SMOC1 SMOC2 SMPD1 SMPD3 SMPDL3A SMTN SNAP25 SNAP29 SNCA SNCG SNED1 SNX15 SNX18 SNX2 SNX9 SOD1 SOD2 SOD3 SORBS1 SORCS2 SORD SORT1 SOST SPAG1 SPARC SPARCL1 SPESP1 SPINK1 SPINK2 SPINK4 SPINK5 SPINK6 SPINK8 SPINT1 SPINT2 SPINT3 SPOCK1 SPON1 SPON2 SPP1 SPRED2 SPRING1 SPRR3 SPRY2 SPTLC1 SRP14 SSC4D SSC5D ST13 ST3GAL1 ST6GAL1 ST8SIA1 STAB2 STAM STAMBP STAT2 STC1 STC2 STK4 STX16 STX4 STX7 STX8 STXBP1 SUGP1 SULT1A1 SULT2A1 SUMF1 SUMF2 SUOX SUSD1 SUSD2 SUSD4 SUSD5 SV2A SWAP70 TAB2 TACC3 TACSTD2 TAFA5 TALDO1 TANK TARBP2 TBC1D17 TBC1D23 TBCA TBCB TBCC TCL1A TCN1 TCN2 TCOF1 TCTN3 TDP1 TDRKH TEF TEK TEX101 TF TFF1 TFF2 TFF3 TFPI TFPI2 TFRC TG TGFA TGFB1 TGFB2 TGFBI TGFBR1 TGFBR2 TGFBR3 TGM2 TGOLN2 THBD THBS2 THBS4 THOP1 THPO THSD1 THTPA THY1 TIE1 TIGAR TIGIT TIMD4 TIMM10 TIMP2 TIMP3 TIMP4 TINAGL1 TIPE2 TK1 TLR1 TLR3 TLR4 TMED8 TMEM106A TMEM132A TMEM25 TMPRSS11D TMPRSS15 TMPRSS5 TMSB10 TNC TNF TNFAIP2 TNFAIP8 TNFRSF10A TNFRSF10B TNFRSF10C TNFRSF11A TNFRSF11B TNFRSF12A TNFRSF13B TNFRSF13C TNFRSF14 TNFRSF17 TNFRSF19 TNFRSF1A TNFRSF1B TNFRSF21 TNFRSF4 TNFRSF6B TNFRSF8 TNFRSF9 TNFSF10 TNFSF11 TNFSF12 TNFSF13 TNFSF13B TNFSF14 TNFSF8 TNIP1 TNN TNR TNXB TOP1 TOP2B TOR1AIP1 TP53 TP53I3 TPBGL TPD52L2 TPK1 TPMT TPP1 TPPP3 TPSAB1 TPSD1 TRAF2 TRDMT1 TREH TREM2 TREML2 TRIAP1 TRIM21 TRIM24 TRIM25 TRIM26 TRIM40 TRIM5 TRIM58 TSC22D1 TSPAN1 TSPAN15 TSPAN8 TSPYL1 TST TTF2 TTN TTR TWF2 TXN TXNDC15 TXNDC5 TXNDC9 TXNRD1 TYMP TYRO3 TYRP1 UBAC1 UBE2L6 ULBP2 UMOD UNC5D UNG UPB1 UROD UROS USP28 USP8 UXS1 VAMP5 VAMP8 VASH1 VASN VAT1 VAV3 VCAM1 VCAN VCPKMT VEGFA VEGFB VEGFC VGF VIT VMO1 VNN1 VNN2 VPS37A VPS4B VSIG10 VSIG10L VSIG2 VSIR VSNL1 VSTM1 VSTM2L VTA1 VTCN1 VTI1A VWA1 VWC2 VWC2L VWF WARS1 WASF1 WASF3 WASHC3 WFDC1 WFDC12 WFDC2 WFIKKN1 WFIKKN2 WIF1 WNT9A WWP2 XCL1 XRCC4 YAP1 YES1 YJU2 YOD1 ZBP1 ZBTB16 ZBTB17 ZFYVE19 ZP3 ZPR1
Column: jcav16p3917s1.xlsx-Table_S2-Unnamed_7; jcav16p3917s1.xlsx-Table_S2-Unnamed_15

Paper: PMC12491151 (part 1 of 2)
